Gene lists read by software from the paper's tables and supplementary files (Rummagene). Names were converted to human gene symbols, whatever the organism studied; row order is not kept.

Genes (12): AGT AP4B1 CARD8 CAT COL4A1 IL10 IL1B IL6 MTHFR NOS3 OLIG2 TNF
Column: main.nxml--Gene; mmc4.xlsx-Input_genes-Gene
Caption: in patients with CP (as a result of birth asphyxia) as previously mentioned [82]. **Table 1**  Candidate genes that may underlie a genetic predisposition to NESHIEAGTAP4B1CARD8CATCOL4A1IL10IL1BIL6MTHFRNOS3OLIG2TNF

Genes (22): AGT AP4B1 CARD8 CAT CLCN6 COL4A1 COL4A4 DERL3 DYNC2H1 EIF4E2 GNAO1 IL10 IL1B IL6 KANK1 MTHFR NOS3 NR1I2 OLIG2 PANK2 SCN1A TNF
Column: mmc6.xlsx-New_2-Gene_symbol
Caption: and metadata utilised in the construction of NCGR are provided in Supplementary Table 1, **Supplementary Table 2**  Supplementary Table 2Ensembl Variant Effect Prediction table data

Genes (21): AGT AP4B1 CARD8 CAT COL4A1 COL4A4 DYNC2H1 EIF4E2 GNAO1 IL10 IL1B IL6 KANK1 MTHFR NOS3 NR1I2 OLIG2 PANK2 SCN1A SMARCB1 TNF
Column: mmc7.xlsx-gene_details-Gene; mmc11.xlsx-study_variants-Gene; mmc5.xlsx-variant_details-Gene; mmc8.xlsx-gene_hpo-InputTerm; mmc8.xlsx-gene_hpo-Symbol
Caption: in the construction of NCGR are provided in Supplementary Table 1, Supplementary Table 2, **Supplementary Table 3**  Supplementary Table 3Gene Details table data

Paper: PMC9726645
